Paper: PMC10280779
Gene lists read by software from the paper's tables and supplementary files (Rummagene). Names were converted to human gene symbols, whatever the organism studied; row order is not kept.

Column: v1.xml-Table_1-AQP_isoform
Genes (7): AQP1 AQP2 AQP3 AQP4 AQP5 AQP8 AQP9

Column: v1.xml-Table_2-AQP_isoform
Genes (6): AQP1 AQP3 AQP4 AQP5 AQP8 AQP9
